Source: Rummagene, which extracts columns of genes from supplementary tables. Genes are given as human symbols even where the study used another organism, and not in the table's order.

Genes (707): GLYR1, RAD51, NCOA2, ELP3, HBP1, MSL3, CUL4A, SIN3B, ACTR6, UBR7, SS18L1, PPARGC1A, MYO1C, BRDT, BTAF1, PRKCB, CDK2, RNF40, ASCL1, ZBTB38, SETMAR, SRSF1, PRDM13, PRKAA2, TAF10, SETD6, TRIM24, CTR9, TAF12, HIRA, ORC2, HIRIP3, CIRSR, UBE2E1, EXOSC1, TBL1XR1, SS18L2, ZMYND11, TRIM16, NCOA4, PHF2, PCGF3, BUB1, TFPT, EID1, PRKCA, TP53, BARD1, TLE1, FXR2, ATAD2, DHX30, USP21, TAF4, ERBB4, SETDB1, BCORL1, CREBBP, CXXC1, PHF14, ZNF592, BRCA1, EZH2, GATAD2A, ASXL3, ZBTB7C, ARID5B, RIOX1, PRKAB2, EYA4, KDM3A, NCOR2, HMGN5, CLNS1A, ANP32B, CDK5, CTBP2, ASXL2, CHD7, GADD45G, TP53BP1, NCOA3, MAZ, OGT, ACTR3, HUWE1, ANP32A, YAF2, TAF5, USP7, DUSP1, ENY2, PATZ1, CDK9, BAHD1, ATRX, KANSL2, SMYD2, PRMT8, SRSF3, TOP2B, MSL1, TRIM33, DNTTIP2, WAC, NAP1L4, PRDM12, USP3, SAFB, ZBTB24, KANSL3, ZMYM4, RUVBL2, NCOA1, HELLS, GFI1, RNF17, ACTL6A, POLE3, TNP2, RARA, PADI4, WDR77, JADE3, MGMT, SMARCD2, BRCA2, HMGA1, BRD9, HINFP, MBD3, GSE1, EP300, PARP3, MRGBP, ATXN7, TOP2A, YY1, MST1, SMYD5, MECP2, SP110, ALKBH1, GADD45B, UBN1, PRDM10, TFF1, RRP8, SUPT3H, IKZF3, HDAC11, SMARCA1, LMNB1, PRC1, PPP2CA, SMARCA4, NAP1L1, KDM5C, SUPT16H, CDC6, RBBP4, CBX6, USP49, MAX, TDRD3, APOBEC3B, PRKDC, PYGO1, KAT6B, KDM6B, PPP4R2, MTA2, TRDMT1, VDR, BPTF, HDAC4, RAD54L, FBL, BAG6, ATN1, IKZF1, BANP, NAA60, TFDP1, FXR1, CHD3, RMI1, A1CF, CUL3, SRRM2, JADE1, SETD1A, BRD2, APEX1, SIRT5, PRMT2, YEATS2, TAF9B, APBB1, HJURP, KDM2A, HMGN2, RPS6KA4, YWHAE, NBN, HR, USP36, CHD1, ATR, CBX3, PARP2, EHMT2, DPF2, DNMT1, ZNF217, E2F6, VPS72, NPAS2, PAXIP1, CHD1L, ZMYM5, HMGA2, AURKC, HDAC2, SMCHD1, MEN1, ZMYM6, RPS6KA5, TADA2A, HP1BP3, APOBEC3C, PRKAA1, MYBBP1A, TDRD7, MBD4, INO80D, RYBP, TLE4, KDM4C, SMARCD1, BRD4, VEZF1, PHF3, HNF1A, SP1, UCHL5, SMC1A, DNMT3B, ERCC6L, MBD1, ING4, DZIP3, BCOR, BAZ2A, DNTT, RSAD1, RCC1, USP22, ABRAXAS2, ARID5A, PHF10, TRRAP, NEK9, PRDM11, SPEN, MPHOSPH8, MOCS1, UBR2, PBK, PAGR1, CHAF1B, HNRNPA1, HLCS, JMJD4, PRMT5, ZMYM2, SMARCA5, CIC, IDH2, NIPBL, KDM4B, SYNCRIP, EYA2, SET, PAF1, BANF1, MORF4L1, MDM4, SAP30, ACTB, DPF3, AHCTF1, PPP4C, KDM4D, KMT2B, CHAF1A, NSD3, JAK2, CHD4, SSRP1, CUL5, ORC1, PKN1, CUL1, SIRT1, CHTOP, NAP1L2, MORF4L2, RAD54B, NSL1, CBX7, SUV39H1, PPM1G, ASH2L, SMARCE1, APOBEC3G, ANP32E, ZHX3, MECOM, MSL2, PHC2, UBE2D1, TSPYL4, JMJD6, ACTR2, ATF7IP, DPF1, AIRE, ERCC6, KDM8, CBX2, PRMT7, PARG, PRDM1, BRD8, KAT5, JADE2, KMT2A, MBTD1, DDB2, TOPBP1, RAC3, AICDA, RB1, CUL4B, PHF20L1, PARP4, FOXA1, SPOP, PHF20, KAT2B, GATAD1, GTF2I, PDS5A, NSD1, TAF2, TAF7, FBRS, PCNA, SMARCB1, RAD54L2, ZMYND8, ATAD2B, BRD1, IDH1, EYA3, RCOR1, ZMYM3, KDM7A, EXOSC9, NCOA6, HDAC9, APOBEC1, JMJD1C, NSD2, BMAL1, RSF1, GFI1B, ING1, UBE2D3, CHD9, PSIP1, TADA3, SND1, MAPKAPK3, SETD1B, ASF1A, SRCAP, YWHAZ, PHF21A, DDX50, MTA1, UBE2A, SF3B3, HDAC7, DND1, BRWD1, KDM6A, NUCLEOLIN, ACTR8, GADD45A, ARID4B, MAP3K7, HDAC6, ASCL2, USP12, CBX1, AURKB, PADI3, PHC1, CDYL, TET3, EZH1, ASF1B, CLOCK, PDS5B, DEK, MLLT1, UBE2H, HMG20B, TSPY1, ZHX2, TXN2, SMARCA2, UIMC1, BRD3, DIDO1, CSNK2A1, USP11, CHD2, SMARCD3, MBD2, ACTR5, SUZ12, MLLT10, ADNP, PRDM5, OGA, BCL10, PRR14, TRIM28, HLTF, MBIP, SATB2, REV1, ASXL1, PHF1, RNF8, KEAP1, PADI1, FOXP3, MBD5, ZGPAT, GTF3C4, SMARCC1, ATM, TSPYL2, IGFBP7, TDRKH, RAI1, XRCC1, VRK1, TDRD1, TERF1, TCF4, PRKCD, SETBP1, ZNF516, NFYB, CHD5, KDM3B, PCGF1, SUPT7L, CTCF, ATF2, ARID4A, HMGN4, MDM2, PRKAB1, SETD5, RCOR3, KMT2D, SUPT6H, JARID2, PHF8, PELP1, TRIM27, TLK1, SIRT3, BRMS1, PRDM14, PRMT3, BABAM2, TAF6, MEAF6, SUV39H2, EXOSC2, TOX4, PRDM4, TSPYL5, PHF7, APOBEC2, MIS18BP1, BRD7, FMR1, ELP5, DBF4B, PES1, ARID3A, CHMP1A, TERF2, CHMP1B, HMGN3, TAF5L, HCFC2, ZMYM1, BAZ1B, ZZZ3, RBP1, LMNA, CDK17, SETD4, NOC2L, CBX8, MSH6, AKAP1, RNF2, RTF1, ACTR3B, PKM, KDM4A, NAP1L3, NFRKB, ING2, ING3, CHD8, TDRD12, EHMT1, RUVBL1, PADI2, PRKAG1, DNAJC1, DOT1L, ZNF711, PHC3, RBBP7, HMGB3, BABAM1, RBBP5, BRCC3, MGA, CUL2, YWHAB, SFPQ, SIRT4, UTY, ARRB1, SAP30L, USP16, SMYD3, KAT7, HMGB2, BRPF1, HAT1, MIER2, REST, CDY1, POGZ, TAF6L, CDC73, TTK, TOX3, SMARCAL1, KDM1A, ZNHIT1, SNAI2, PRDM16, YEATS4, TNP1, SIRT7, CBX4, SFMBT1, CHEK1, APOBEC3F, UBR5, SENP3, MLLT3, INO80B, MDC1, JPT1, PAK2, GTF3C1, SETD3, SAP18, EED, KDM5D, DDX21, IFIT3, EP400, USP46, EXOSC4, FTO, ELP6, SCMH1, BAZ2B, CDK1, WDR82, TONSL, BAP1, HDAC5, MTF2, SMARCC2, MCRS1, BBX, RING1, TTF2, ELP1, CENPC, UBE2N, SCML2, SCML1, KDM5B, HDAC3, ARID1A, KAT6A, PRDM2, RIOX2, HDAC1, DNMT3L, LMNB2, AURKA, EXOSC7, NFYC, L3MBTL1, HCFC1, SAP130, ZBTB33, PARP1, CBX5, DNAJC2, ZBTB16, PDP1, RAG2, EXOSC5, UBTF, KDM5A, LBR, PRMT1, PRDM8, PCGF2, KAT8, CDK7, HMGB1, DDB1, SETD2, SKP1, TLE2, TSPYL1, SP100, EXOSC8, CTBP1, STK4, SATB1, DR1, ELP4, UBE2B, CHUK, LAS1L, TEX10, PRKAG2, DAXX, ACTL6B, BAZ1A, SIRT2, WSB2, HMG20A, RBX1, ZNF532, ASH1L, SF3B1, DNMT3A, TOX, EYA1, RIT1, PRPF31, SIRT6, TDG, PBRM1, NPM1, PHIP, HMGN1, HIF1AN, ZCWPW1, CARM1, ARID3B, DBF4, RAG1, TLK2, NAT10, KAT2A, TAF1, NASP, RPS6KA3, FOXO1, HDGF, PRDM9, NCOR1
Column: 12891_2022_6098_MOESM3_ESM.xlsx-Sheet1-gene
Caption: = 0.85 for subsequent analysis (Fig. 2A). By establishing co-expression network modules, an overall **3**  Additional file 3: Table S3. Gene profile of each module in WGCNA analysis

Genes (865): FXR1, BAHD1, RBP1, ASXL1, CDC73, ORC2, PRDM9, CBX6, ING4, CHD9, TRRAP, PRDM10, PRMT2, NEK6, PRDM4, KAT2A, SENP3, MIER2, ARID5A, GFI1, TAF4, RSF1, SETMAR, HASPIN, MEN1, RBX1, RCOR2, JMJD8, HDAC10, BRD3, MDM4, RPS6KA4, TRDMT1, RARA, PHF2, VDR, DPY30, SMCHD1, PYGO1, PHF20, MYSM1, BAZ2B, DNMT3A, UBTF, NCOA7, TADA2A, VEZF1, SP140, PATZ1, KANSL2, HMGA2, TOP2B, RUVBL2, RBBP4, ATR, PRKAB2, ZBTB7C, BANP, BBX, PHIP, HUWE1, JAK2, GATAD1, CHD6, SIN3B, PRPF31, PRDM15, TOX, PWWP2B, EXOSC7, SPOP, RAD54L, TDRD3, PCGF2, USP49, CHD7, MECOM, ATXN7L3, SAP30L, SMARCAD1, CHD1L, KMT2D, ATF7IP, HDAC6, PPP4R3B, EMSY, JADE1, HJURP, JADE3, SMARCD3, BRCA1, HIRIP3, SATB2, CXXC1, RRP8, APOBEC3B, ATAD2, TSPYL5, TERF1, USP17L2, ALKBH3, ASCL2, PHC2, ZMYM4, NFYB, HLTF, TDRD5, PCGF5, MLLT1, STK4, PADI2, PARP1, PPARGC1A, ZNF516, HELLS, UTY, ACTR2, XRCC1, PHF12, ACTR6, CRB2, PADI3, UBN1, TAF7, SRSF3, UBR5, FMR1, PHF20L1, PRMT1, TRIM24, ZNF532, DPF3, E2F6, MYBBP1A, TNP2, KDM3B, JPT1, NAP1L4, TDG, DOT1L, CDK7, INO80, HDGF, TAF1L, IKZF1, SUV39H1, ZNF541, TAF5L, NAA60, PARP3, SIN3A, BRWD3, EYA3, TDRKH, CHAF1B, RAD51, CHTOP, TAF8, MAPKAPK3, PES1, SRSF1, SIRT3, SIRT7, PRDM11, SYNCRIP, PKN1, UHRF2, HINFP, SMARCB1, GSE1, PAF1, LEO1, L3MBTL4, BANF1, SMARCA4, HR, ZNF711, MSL2, CHEK1, ENY2, HCFC1, HNRNPA1, UBE2E1, YEATS2, PELP1, UBE2A, PARP2, CHMP1A, ACTR5, BCOR, MLLT10, SMARCE1, TBL1XR1, USP3, PRDM12, KDM1A, LBR, ZFAT, TSPYL6, NFYC, SAP25, SMARCD2, SMARCA5, UHRF1, NFRKB, DPF1, CECR2, EYA2, TET1, PDP1, MBIP, TTF2, INO80D, SMARCC2, HDAC4, SRRM2, VRK1, IGFBP7, SMARCAL1, JDP2, SMYD5, SAP18, SUPT7L, CDK2, ING3, PRKAA2, POLE3, SS18L2, NIPBL, DHX30, MPHOSPH8, MDC1, CDK17, ADNP, A1CF, USP15, EXOSC2, PHC3, MBD3, ZNF687, DAPK3, UIMC1, AKAP1, JMJD4, ZMYM6, IFIT3, HDAC2, DNAJC1, PCGF1, BRD2, AURKB, FXR2, PRR12, TDRD12, ZBTB33, RAD54B, BACC1, PCNA, NCOA3, SCMH1, RNF168, SFMBT2, PARG, CDYL2, SMARCA1, NSD1, HDAC8, DNMT3L, PRC1, LAS1L, IDH2, BRPF1, ATRX, KDM8, ATM, DBF4B, ZMYND8, CLNS1A, INO80E, KDM2B, ELP4, HNF1A, ASH2L, SF3B3, CDK5, PRMT9, PHF21B, NCOA5, EXOSC1, TSPYL1, HMGB1, PRKCA, CUL1, ANP32A, GLYR1, AICDA, ZCWPW1, BAZ1B, APOBEC3C, APOBEC1, HMGN5, KDM4D, RUVBL1, PRDM6, BPTF, APOBEC3F, DEK, EPC2, PRDM1, TAF6, PRKAG2, KDM5A, SND1, KMT5A, TAF9, MBD2, ACTR3, HDAC7, DDX21, ATF2, SETD4, DZIP3, ING1, ABRAXAS1, RBBP5, PRKAG3, KMT2C, SETD2, PRKAA1, RCOR1, CUL4B, TLE1, MYO1C, NPM1, JARID2, AURKA, APOBEC2, GTF3C4, UBE2T, PPP4C, PPP4R3C, ZGPAT, RAI1, OGA, NAP1L2, ACTL6A, DBF4, CUL3, DNTTIP2, TLK1, BRMS1, MEAF6, TAF5, TONSL, JMJD1C, HDAC5, ZCWPW2, SETD5, MBD4, CDY1, PSIP1, LMNA, NSL1, JMJD7, FOXA1, CENPC, PPP4R2, ZHX3, SFMBT1, NEK9, NSD2, ARID1B, REST, L3MBTL1, NAP1L3, CBX7, SCML2, BMI1, TOX2, USP12, BARD1, EP300, GABRG1, CHD2, ASXL2, CDK1, TXN2, CBX1, ASXL3, YEATS4, MLLT6, CTBP1, WDR5, SMYD2, SRCAP, BRCC3, BOD1, RING1, PRDM5, USP16, HDAC9, APOBEC3D, SIRT5, HDAC11, KANSL3, SAP130, RIOX1, ZBTB24, DAXX, UBE2B, ING2, FBL, ASH1L, HDAC3, RCOR3, APBB1, TERF2, PRR14, TFDP1, ACTR3B, PPM1G, SET, RIT1, ZHX2, ACTL6B, PHF7, APOBEC3H, TYW5, TLK2, HMGA1, GTF2I, UBE2D3, PDS5A, PKM, DUSP1, TOPBP1, SETDB1, EYA1, GTF3C1, ELP2, PRKAG1, MORF4L1, DNMT1, ARID3B, CREBBP, NBN, DDB1, HIF1AN, IDH1, CHD1, FBRSL1, KDM5C, PRMT3, SSRP1, HMG20A, YWHAZ, KDM3A, STK31, CDC6, TCF4, BRD8, WSB2, EID2B, ELP5, SIRT6, KDM4A, TAF3, PRMT7, ARID4B, MGMT, KAT6B, BAZ1A, GATAD2A, BCL10, TOX3, EHMT1, SMARCD1, KMT5B, SETD9, HMGB3, PHC1, NCOA2, BRD9, SS18L1, SUPT16H, HMG20B, SMYD3, HMGN4, CHD8, ZRANB3, TEX10, CHMP1B, MCRS1, RAG1, PRDM16, KDM4B, DPPA3, HMGN3, SETD1A, RNF40, JMJD6, RYBP, EXOSC6, DIDO1, SUPT6H, KAT6A, ZHX1, ELP3, FOXO1, KDM6A, ZMYND11, MST1, RNF20, RMI1, MAZ, DNTT, ACTB, PHF10, NPM2, CIT, TADA2B, DMAP1, ARID1A, CLOCK, DDB2, ASF1B, MSL1, UBE2N, CBX4, SLF1, PHF14, FOXP4, PAXIP1, KDM5D, PRKDC, BRCA2, NCOR1, EID2, EPC1, GADD45B, BRD7, GADD45G, ZZZ3, UCHL5, BABAM1, EZH1, TLE4, MTA3, SETD7, HAT1, KDM4C, DDX50, ERCC6L, CHD5, KAT2B, ARID5B, MBD1, ATAD2B, PRKCD, ZMYM5, RNF2, KDM5B, EZH2, YY1, RCC1, SUV39H2, TRIM33, MORF4L2, MRGBP, ARRB1, ZMYM2, EXOSC4, SP110, PRKAB1, KDM7A, ZMYM1, APOBEC3A, IKZF3, CBX3, ZNF592, ANP32B, KDM4E, TSPY1, KMT2E, HCFC2, SENP1, TP53, RAD54L2, ZMYM3, NUCLEOLIN, ATN1, KEAP1, USP46, PAGR1, DNMT3B, BRD1, SMYD1, ZBTB4, CIRSR, KAT5, GFI1B, KDM1B, ZBTB38, PRDM8, HMGB2, FOXP1, LMNB1, TAF12, MTA2, L3MBTL3, BANF2, CIC, SMC1A, MOV10, TRIM28, PRDM14, PRMT8, POGZ, TSPYL2, USP11, MBD6, NAP1L1, SUZ12, CBX5, USP36, SNAI2, PCGF3, FBXL19, RNF8, L3MBTL2, USP21, TSSK6, USP7, NCOR2, SCML1, FBRS, SATB1, KANSL1, SETDB2, RAG2, PHF19, LRWD1, MIER1, BAP1, EP400, TAF6L, SETD1B, ZNF217, PHF6, MOCS1, PIWIL4, EID1, PRMT6, MSL3, NCOA6, BRMS1L, APEX1, CARM1, USP22, TOP2A, MLLT3, TDRD7, ERCC6, APOBEC3G, DND1, PHF21A, BAG6, WDR77, GATAD2B, DPF2, RBBP7, ELP6, FOXP2, CHUK, PCGF6, TDRD1, PADI4, PDS5B, CSNK2A1, MASTL, NASP, PAK2, GADD45A, MTA1, CBX2, VPS72, AHCTF1, CDY2A, MIS18BP1, ERCC6L2, KMT5C, BAZ2A, HP1BP3, WAC, BCORL1, TET2, ORC1, PARP4, AIRE, CTCFL, CTBP2, HMGN2, FOXP3, INO80B, TSPYL4, CDK3, CHD4, PBRM1, ASF1A, NAP1L5, SUPT3H, PHF23, NOC2L, MECP2, ABRAXAS2, TRIM27, SIRT1, MBTD1, PADI1, CUL4A, LMNB2, KDM2A, SMYD4, ARID3A, HDAC1, MAP3K7, ATXN7, PRKCB, TOX4, SFPQ, REV1, EED, MTF2, PPP2CA, INO80C, UNK, HSPA1A, SAFB, AURKC, EYA4, SPEN, CDK9, NCOA4, RPS6KA5, CTR9, TAF2, EXOSC3, CTCF, ZNHIT1, PBK, CHAF1A, ASCL1, MAX, PHF13, ING5, TLE2, TAF9B, TET3, SCML4, WDR82, TRIM16, TADA3, BMAL1, NSD3, UBE2D1, HLCS, CUL2, CDYL, HIRA, YWHAE, ZFP57, NCOA1, MGA, RLIM, TFPT, DTX3L, KAT7, SETD6, TAF10, SF3B1, SMARCC1, YAF2, ANP32E, PHF1, HBP1, NAT10, TTK, ARID3C, SETD3, TDRD9, PHF3, SIRT4, KMT2B, JADE2, PHF8, ALKBH1, KMT2A, FTO, ZBTB16, RAC3, PRDM2, BUB1, DR1, CHRAC1, SKP1, KAT8, BRWD1, BRDT, PPP4R3A, YWHAB, USP44, TFF1, SGF29, CBX8, EHMT2, SETBP1, ARID4A, SP100, EXOSC8, TADA1, ARID2, UBR7, RTF1, UBE2H, SHPRH, EXOSC9, BABAM2, BRPF3, RNF17, SUDS3, SMARCA2, KDM6B, ACTR8, SAP30, GLYATL1, MIER3, CUL5, HMGN1, BTAF1, TNP1, RPS6KA3, UBR2, ELP1, PYGO2, OGT, NPAS2, MDM2, RSAD1, AEBP2, RIOX2, CHD3, TAF1, PRDM13, MBD5, PRMT5, PRDM7, BRD4, MSH6, SIRT2, RB1, EXOSC5, ERBB4, TP53BP1, SP1, DNAJC2
Column: 12891_2022_6098_MOESM1_ESM.xlsx-Sheet1-chromatin_regulators
Caption: database (www.ncbi.nlm.nih.gov/geo/) using “Osteoarthritis” as the search term. The inclusive criteria were as follows: (**1**)  Additional file 1: Table S1. The chromatin regulators provided by the study of Lu et al. (Table. S1 chromatin regulators.xlsx)

Genes (100): DPF1, DBF4, SAP30L, CHUK, CIC, SIRT1, EP300, UCHL5, HCFC2, MBIP, NEK9, PRKCA, ASXL1, PCNA, USP16, SP100, ANP32E, ING2, ELP1, FTO, KDM7A, TONSL, SIRT3, TOPBP1, UBR7, TRRAP, DNMT3L, TAF2, EXOSC7, DNAJC2, SUPT7L, DNMT1, CHD9, CDC73, CDYL, RCOR3, HDAC9, SRCAP, YEATS4, UIMC1, HAT1, TRIM24, TAF4, BRCC3, FMR1, ZMYM1, PHF20, PARG, RB1, NCOA6, BAZ1A, TTF2, RSAD1, SETBP1, RMI1, HDAC4, HR, TAF5L, BTAF1, RCOR1, REV1, NAP1L3, SMARCA5, JARID2, EXOSC8, PRMT3, PADI1, SETD3, MLLT3, CDK7, TAF5, JADE1, PCGF3, BAZ2B, KDM4C, CSNK2A1, TERF2, TERF1, PRDM4, BMAL1, BCOR, MSH6, KDM2A, HIRA, BRD8, CENPC, WSB2, SMARCD1, SMYD2, PHF2, ATR, SCML1, KAT2B, TLK1, SS18L1, NASP, ACTL6A, CHD7, TDG, EZH2
Column: 12891_2022_6098_MOESM4_ESM.xlsx-Sheet_1-Only_key_WGCNA_genes
Caption: identified the overlapping 32 genes as the candidate key genes in OA-related CRs (Table. S**4**)  Additional file 4: Table S4. Overlapping genes between DEGs and WGCNA core module genes

Genes (33): EZH1, RUVBL1, PHF10, JADE2, CBX6, ZMYM4, KMT2D, CUL4A, PRMT5, NAT10, DDX50, CUL5, SMYD3, PRDM11, CHTOP, PHF1, ARID4B, FBL, HDAC7, L3MBTL1, TCF4, HMGN3, GTF2I, SUPT16H, BABAM1, MSL2, PDS5A, TBL1XR1, TRIM27, ZMYND11, PCGF2, ARID5A, ABRAXAS2
Column: 12891_2022_6098_MOESM4_ESM.xlsx-Sheet_1-Only_differential_gene
Caption: identified the overlapping 32 genes as the candidate key genes in OA-related CRs (Table. S**4**)  Additional file 4: Table S4. Overlapping genes between DEGs and WGCNA core module genes

Genes (32): KANSL2, ARID4A, TEX10, NFYB, ORC2, HMG20A, SIRT2, PDS5B, CDK17, KAT6B, PAXIP1, SETD2, TFDP1, ACTR6, MLLT10, PRDM2, VRK1, YAF2, TOX, AHCTF1, HLTF, ZHX2, TSPYL4, KDM4B, ZZZ3, BANP, EED, ATAD2B, KDM5B, TSPYL2, BRD1, MBD1
Column: 12891_2022_6098_MOESM4_ESM.xlsx-Sheet_1-key_WGCNA_genes_AND_differential_gene
Caption: identified the overlapping 32 genes as the candidate key genes in OA-related CRs (Table. S**4**)  Additional file 4: Table S4. Overlapping genes between DEGs and WGCNA core module genes

Genes (5): PAXIP1, ATAD2B, BRD1, KAT6B, EED
Column: 12891_2022_Article_6098.nxml--Risk_factor_CRs
Caption: The five Hub genes (BRD1, KAT6B, EED, PAXIP1, and ATAD**2**)  Specifics of each risk factor (CRs) in the validation dataset (GSE48556) risk modelATAD2BPAXIP1EEDKAT6BBRD1Intercept

Genes (65): VRK1, TSPYL2, CDK17, L3MBTL1, MLLT10, ACTR6, TRIM27, CBX6, CUL4A, BABAM1, PDS5B, TEX10, ORC2, EZH1, HMG20A, TBL1XR1, ZHX2, ATAD2B, EED, ABRAXAS2, PRMT5, TFDP1, ZZZ3, SIRT2, KAT6B, CHTOP, HDAC7, PRDM11, KANSL2, NFYB, KMT2D, RUVBL1, AHCTF1, ARID5A, SUPT16H, PCGF2, PRDM2, ZMYM4, NAT10, SMYD3, ZMYND11, KDM5B, PHF1, TCF4, TSPYL4, PDS5A, FBL, KDM4B, HLTF, ARID4B, ARID4A, PAXIP1, HMGN3, BANP, DDX50, MBD1, JADE2, TOX, MSL2, PHF10, CUL5, SETD2, GTF2I, BRD1, YAF2
Column: 12891_2022_6098_MOESM2_ESM.xlsx-Sheet1-id
Caption: identified in the present research, which included 7 upregulated and 58 downregulated genes (Table. S**2**)  Additional file 2: Table S2. Differential expression specifics of 65 DEGs

Paper: PMC9783407
